Gene lists read by software from the paper's tables and supplementary files (Rummagene). Names were converted to human gene symbols, whatever the organism studied; row order is not kept.

Genes (1193): CBLL1, MXRA5, SLC18A2, MTHFR, TMPRSS6, THEMIS2, PHF1, POLH, NPPB, RTP3, TRIM25, CD274, ALDH1L2, LOX, PAIP2B, JADE2, DKK1, CMPK2, ADRB2, NT5DC2, MESP2, PRXL2B, NEB, EEF1B2, MKRN2OS, NFKBIA, VCPIP1, ALDH9A1, ATP8B4, BIRC7, STUM, BCAT1, RIGI, RCAN3, QTRT2, RHBDD2, SLC2A4RG, OAT, CSRNP2, PIK3AP1, SFXN5, UPK3B, FCGR1A, GPRC5A, NT5C, PLAUR, ALPK1, CALCOCO2, BPNT1, ITGB6, CFAP52, ZBED8L, DEPDC5, TRIM34, CASZ1, CYBA, ARL6IP5, METAP1D, IFIT5, ZBED2, PIM1, TGM5, MAP3K8, AK4, NUGGC, SLC25A19, TRIB2, VAT1, CTU1, EDEM2, SHROOM3, GALM, RAB40B, CD14, PML, B4GALT3, MASTL, JAKMIP3, YDJC, SERPINE1, GBP4, STOML1, FOXS1, CMTR1, SCD, CIMAP1C, NBDY, SLC4A8, EPHX2, GBP5, PRCP, HNF4G, UBOX5, CHP1, USP54, MRPS15, EMP2, GGH, LNPEP, SLC39A2, CREB3, PGGHG, WDR17, DTWD2, TRAFD1, STK32A, AGMAT, UBE2C, KLHL14, LDHA, RBCK1, GANC, TAC3, PLEKHH3, HAVCR2, FNDC4, C2CD2, YBX3, GPD1L, B3GALT2, ISG20, SLC16A1, EHD3, SDC1, MMP2, AIDA, SLC27A1, LTBP4, IGSF8, TRPT1, HMGN5, TACR3, VAMP5, CDC20, ADM, BCL2L14, CPOX, ARRDC3, PIGK, TATDN3, AGTPBP1, NANS, CASP4, IFIT3, ATP8A2, CAPG, SLC25A30, FGFBP1, BCKDHB, ZNF684, ICAM1, NCOA7, TM6SF2, PELI1, ANXA1, SELENOO, IL34, CHST4, MOB3C, KEAP1, NRCAM, PLAAT3, PARP10, TMOD1, MNMIP1, RNF183, ZNF84, MX2, UACA, FBXO16, GJB2, PTPRT, CENPA, TRIM14, PCCB, DUSP16, BCL2L15, ACOT8, IKBKB, FBXO7, HAP1, TBCE, SP110, CA8, DRC10, SLC9C1, EFNB2, UNC93B1, ZNF10, ZC3H12C, TFPI, PARPBP, SAT1, RAB19, DVL3, DMC1, ABCA5, KIF20A, EXTL2, ECI2, MUC1, LAMB1, MTERF2, SYPL1, PBX4, MMP13, CTSV, SLFN11, GLA, APOL3, MYO1A, TMEM218, PDCD1LG2, IMPDH2, SCARB2, GRAMD2B, DCXR, CAMK2A, THEM6, TAGAP, B4GALT1, SMPDL3B, RFX3, SLC12A2, EDN2, SLC5A8, TCOF1, MT-ATP8, ARRDC4, FAM8A1, SHISA5, CCND3, NMI, LMCD1, RHOV, CCL28, SUPT4H1, HTR2B, RTKN2, HEG1, CNDP1, PRKAR1B, DISP2, SESN3, RALA, TOR3A, SEMA4A, NEK6, EFCAB11, THEMIS, RIPK3, RTP4, PLAGL2, TMEM140, LGALS3, IFT172, HPGD, TRIM21, CASP7, C2, TMEM106A, SFN, PFKFB4, SH3KBP1, IFIH1, SDR16C5, PTGR1, MXD1, CCDC82, PDZRN3, MAFF, GCHFR, ATP10B, TRAPPC2, INPP5F, DESI1, PSTPIP2, BLOC1S5, MAP1LC3C, PAPSS2, ELF5, CA4, DRAM1, FOXE1, SPTSSB, STRA6, TNFSF10, POLD3, RUBCN, LGALS8, AMBRA1, GAS2L3, FBXO45, MARS2, IL22RA1, PPP1R15A, CCL20, UBE2L6, NDRG4, ELMO2, MASP1, GRIK2, TMTC2, NPR1, CES4A, IL18BP, ATP12A, FAM216A, DNAJC1, STC2, GNGT1, CSPG5, GRN, TMEM268, GPX4, LY6E, MT-CO1, UVRAG, HMOX1, RFLNA, PTGER2, PSAP, PSMA6, GPR146, FAR2, UBA7, ARF3, AGAP1, LIPA, TMA16, IFT80, TTC21B, PPP1R14D, ZNF644, CCL5, RICTOR, NAALADL2, CMTM3, GULP1, CYP1B1, KCNK1, MALL, ABCC11, SLIRP, IL4I1, ASNS, PLEKHS1, APRT, BLZF1, H2AC11, MRPS22, MYOCD, ENO2, NDUFB6, IMPA2, CUL4B, ERBB4, ROGDI, VPS33B, NT5C3A, GABBR2, SPPL2A, LRRC49, CA2, PHYKPL, SYNE4, PYCR1, ENO3, KIF5C, CFAP300, MAPK8IP1, SERTAD1, CAT, CTSL, PBK, NUB1, NXNL2, SERPINA5, ADPRH, IGF2R, TNFRSF9, CYP2R1, CTTNBP2, GCSH, USP25, PLCG2, TMEM41A, COL4A1, POFUT3, TPRKB, PMAIP1, UTP23, PSAT1, CD36, OAS2, CYP24A1, EIF2AK2, SCAMP1, TAP1, ACKR4, CERCAM, OSBPL6, RSU1, CAPN8, PLD1, CD163, NFE2L3, RASSF1, SERGEF, RNF125, PTPRR, COX20, FAM217A, TBXAS1, SLC5A9, ZNFX1, GSS, METTL4, ACAD9, SLC8A1, PSME1, CATSPERB, SASS6, CXCR4, TLE4, CCRL2, STAT2, BCO1, GARIN1A, IFI6, ARRB1, VNN2, HK2, HACD2, NDRG2, FAM111B, B2M, MTHFD1, CAPN14, SMTN, CXCL5, GDA, GBP2, BMP3, TMEM126A, SMAGP, POLR2K, SLC35C1, CCDC28A, TRAPPC5, TNFAIP3, SCNN1B, MST1R, EID1, BUB1B, RNASEL, PRKAB1, PHOSPHO2, ETV3, SUN3, KRT5, CCDC24, TXNIP, RNF141, TMTC4, CRCP, MT-CYB, DCAF13, NETO2, LAMA1, PSMB9, AIF1, ITGAV, TOR1B, HES4, SLC6A16, BBS9, PACC1, MS4A8, ACP2, TMC4, RPE65, USHBP1, NPM3, PTPRD, ABCA4, RAB8B, BATF3, DNAJB4, TRAF5, HERC6, MITD1, SEC16B, PSMB2, GLB1L, DCK, SOD2, CLEC7A, TNFSF18, FBXO33, PECR, LTF, RHOF, FECH, KIF4A, MND1, TRPM1, MAT2B, CYP2S1, RAB20, NEK2, ANGPT1, ZBP1, PURG, PVR, GIPC2, SPC24, RGS19, SYT16, RIN1, GADD45B, NECTIN4, IL17RB, APOBEC3H, NFKBIZ, FAM3B, OLFML2A, ASPM, KLK10, NECTIN2, B4GALT4, CRYAB, LGALS3BP, SHISAL2A, ADGRG7, MDM4, MUC4, LITAF, CERS3, LYRM7, ENTREP3, SLC44A4, ADGRF1, DARS2, PHEX, AKAP7, FAM76A, ERAP2, ACE2, TDRD5, NFKBIE, FSD1, VPS33A, ATP13A5, CGAS, PHGDH, KIF12, PAPLN, ZDHHC17, SPDL1, NEXN, MT-ND4L, RAB37, CFLAR, SLC6A14, NUDT21, KIFC3, MYH15, MAD2L2, NNT, MYOM3, ISOC1, PARP9, TIFA, SERINC2, HP, BNIP1, WBP2, GALT, PGLYRP3, CYP2C18, IFI35, VIM, ISG15, EVA1B, RPS6KA6, SDF2L1, METTL22, PLEKHA4, SULT1B1, ATP5PO, TGM2, GJA5, SDK1, PLEKHB1, F5, EYA3, LRRTM3, MCCC1, CLCN2, MAPK13, FGF1, LAP3, SYTL3, PSMF1, ANLN, ABCC10, TTC3, ATXN3, TOP2A, SPATS2L, NOTCH3, MACROD1, TAF4B, MT-ND2, PDE12, ACVR2B, SIRAL2, KIAA1549, APOE, TMEM50A, RACGAP1, CC2D2A, SLC5A1, PIK3R5, PPA1, ASGR2, MARCKSL1, IFITM1, DHX58, STAT1, BEX2, EFCAB14, APH1A, RND1, PIH1D1, BTD, CPT1B, PRSS35, MID1IP1, SYT12, MYPN, TRIM37, EPHB2, PRICKLE3, OGFR, CHCHD6, GRINA, ANKRD35, DTX2, STN1, TRIM26, TLDC2, MT-ND1, B3GNT3, NXPE2, SGO2, TMEM171, CFB, TTLL1, CCNB3, CHSY3, LAYN, IARS2, CDKN2AIP, RHBDF2, NDUFS7, DNAH5, SCNN1G, CCDC9B, NXT2, GRK4, SLC12A1, RMDN3, DDX19B, TMEM71, FITM2, SUFU, CEP131, NAMPT, SLC66A3, XYLB, KLF13, TGFB3, TRMT13, SOSTDC1, CUBN, TCEA2, MELTF, TNF, AGR2, NR4A3, TMBIM1, PIGR, FCHSD2, DPYSL3, GADD45GIP1, ST3GAL4, SPN, IPO11, IL18R1, SLC5A5, TAP2, C17orf58, TAPBP, MYH6, ADCY9, OASL, CDKN3, ZFP36, USP18, JAML, TNFSF13B, SP140L, SCN3B, RRM2B, ODAD1, CEPT1, VCAN, PLEKHA7, ANP32A, KIF11, IL10RB, SLC37A2, RHCG, SHC4, BTC, MYZAP, EHD4, EPHB6, SH3RF2, ARHGAP9, TMEM107, RTN4IP1, ALDH18A1, CD80, MOGAT2, DRAM2, TMEM230, ADAR, PHF10, ADSS1, PPP2R3C, ARG2, NUSAP1, TMEM45B, SLC30A4, CBLN3, RELB, HABP2, ORAI2, MT-ND3, PKIG, PDCD1, EHBP1, MLKL, PIN4, PTGS1, DKK2, OTOR, RSAD2, SLC25A4, CCDC88C, GCLM, SLC7A11, IRAK2, NEFH, GGT1, DTX3L, TAPBPL, MGST1, KYNU, MFSD11, MIER3, GSTP1, IZUMO4, HMGA1, EPB41L4B, ZC3H12A, MTFP1, FHL1, CHPF2, MACROH2A2, SLC45A2, TRIM5, EYA4, OPTN, TRIM4, ASB9, ATF3, BCL2A1, TRANK1, ARSH, STK38L, CARS2, ADGRL3, EFHC1, SCIN, LRP2, NECTIN1, KMO, PARD3, STX2, ZBED11, SMIM5, TRPV2, OTOA, IFI27, PDSS1, CBLC, PLAT, ATP7A, CLEC4F, CROT, FAM13A, NIN, RAD51B, PROCR, C4A, IMMP2L, SCMH1, SLC25A28, IFIT2, GTF2B, CSF1, PER1, TACSTD2, TUBB6, XAF1, CCL25, IFIT1, LGALS9, NDUFB4, CIBAR1, FGF9, DDIT3, RIPOR3, PGS1, SLC16A3, GRAMD1C, SLC9A7, ZFYVE26, PARP14, CSKMT, FMOD, ELOVL5, SLC2A3, DHFR, RPS4Y1, DAZAP2, ITPRIP, PDZK1IP1, PABPC1, CENPW, MX1, GCA, MR1, RHBG, CA6, DAPP1, S100A8, NUDT14, N4BP1, CLSTN2, ITPR2, KLF11, CTH, MYO1F, HEATR5B, IFI30, ST3GAL5, TREX1, SFXN4, TNNC1, SNX19, IGFBP3, MLLT11, MFAP3, IFI44, MOCS1, PSME3IP1, PEG10, C20orf202, ZER1, H3C7, TCAF2, CCDC40, PKD2L1, ACSS2, TRIM8, RBMS2, TAMM41, SMYD2, HSF2BP, TESK1, FYB2, PGR, FAS, C5, CCDC191, PLSCR4, MT-ND4, TSPYL1, CNP, MUC13, ABCG4, CDK2AP2, MCCD1, F2RL1, PKD1L3, SGK2, SV2B, C1R, DSEL, CDKL2, MATN2, SCP2, MYH7B, CXCL8, DCP2, CCNB2, CD40, TCTN3, DHX38, PARM1, STARD3, SEMA7A, TLR2, DDO, PRODH, DAXX, ATG12, HERC5, LY6G6C, TPPP3, UBIAD1, TUBB3, GABRP, GRM7, MATN3, PNPT1, SLC16A2, ACTC1, ABHD2, PRPSAP1, ZDHHC14, ARSI, TENT2, PSMB8, HSH2D, FLNA, SAMD15, ECHDC2, LRP10, GPHN, STMN1, LCP1, CFAP43, FCGR2B, MPP7, DECR2, DUT, FKBP15, OXCT1, AP5B1, ADPGK, GPAM, NAPEPLD, OSMR, NFIC, FEZ1, SPATA16, TMPRSS11F, FSIP1, GOLGA7, IL18, TMED8, SYNM, AOX1, LGALS4, NOSTRIN, STK32C, BEND6, PGLYRP2, TMPRSS2, PNP, EPSTI1, FGF18, CCDC102A, VASN, JAM2, GBA1, LIMK1, YOD1, RTN4R, GDAP2, CYB5A, KIF15, NLRC5, SDHAF3, ORC5, SLC25A15, LDLRAP1, HS3ST1, CEP55, INHBE, KLHDC2, NFKBIB, CHST1, SLC25A38, RAB43, PHKB, PYCARD, HCK, ELOVL4, AIG1, SLC38A6, SIDT2, BAG2, ABHD1, S100A12, UNC45B, MAGEH1, LTB, MARK2, STRA8, A2ML1, HEXB, ZCCHC2, RAB39B, IRF9, SGCE, IL7R, COX7A1, PLEKHH1, SMIM24, GAMT, MGST3, CLDN16, CD34, CALR3, CNDP2, CSRNP1, ZC3H12D, LRRK2, DTL, CENPE, PCSK7, S100A9, HSD3B1, SLC46A1, MYO5A, R3HDM2, C3, SAR1B, PLEKHO2, MTERF3, TNFSF4, SCNN1A, RHBDD1, SLC1A1, PSD4, KIF3A, DNPEP, UQCC5, WARS1, TGM7, BIRC3, NBEA, TIMD4, PLA2R1, THBS3, ADAMTS7, PCGF5, CTSS, RBM43, FRK, ARMC2, TXNL4B, TFEC, P2RY6, ME3, SCLY, BCL2L12, ENPP3, ASAH1, EML6, PLIN2, BID, NSA2, L3HYPDH, GPA33, CDCA3, GABARAPL1, ARSD, CMTR2, KASH5, CEACAM1, TUBA1A, RNPEP, CDADC1, PLB1, MT-CO2, TUFT1, NLGN1, PRR13, TTC32, CXCL3, MTPAP, CTC1, GGT5, COTL1, NRIP3, BATF2, UPB1, H2BC18, STAT4, ABCD4, USP20, PSMB10, ATAD1, TMEM252, XRCC5, LRP8, PLSCR2, MARCKS, LUZP2, PAM, SDC4, IFI44L, TSC22D3, UGT2A1, BST1, SPAG5, SLC22A4, RBMX2, EML1, PSMD10, DDX25, DUSP10, FNBP1, ODC1, VDR, PIK3R3, WDCP, CCNB1, MT-ATP6, TPM1, VNN1, TENT5A, ARL6IP1, IRF7, SORBS1, MTMR4, SCRN1, PDHB, NUF2, IP6K1, CPPED1, IL6, TRIM38, NAXE, MFN2, SERPINB1, PPEF1, SEMA4B, TIMP2, ECHS1, ZNF276, ENPP1, DSC1, NIPA2, ZNF197, ADA, MORC3, NUCB1, PDP1, LZIC, EIF1AD, TAF3, RNF114, C8orf89, STX10, ZNF567, ZUP1, SLC35E3, SELENOV, DDB1, FBXO47, CD53, LRRC73, CENPF, ADAMTS16
Column: pdi_paper_supplementary_tables_ioaf263.xlsx-Table_S10-Unnamed_1

Genes (1784): ARHGEF11, ADPGK, MMP16, CD80, BHLHE41, SLC7A11, SLC8B1, TRIM38, ACVR2A, PRR13, SMTN, CKAP2L, TNFAIP1, MARK2, KMT2D, CALHM5, RREB1, KDM6B, ERFE, SLC25A15, SGCE, TNFRSF1B, HOXD13, MT-ND3, MED12, STARD10, SH3D19, TRPT1, GK5, VLDLR, MPZL2, PGGHG, NFE2L3, TAPBPL, CHD3, STK38, PPFIBP2, NUPR1, MMP2, NUP98, WNT6, MT-CO3, NLK, HTR1B, ARSH, BCAM, VCPIP1, LRRC32, NQO1, GABPB2, CCL2, RAC3, KIF5C, SIK3, FOS, GRIA1, PTOV1, TRPV2, GBP5, CLEC3B, PAQR6, HEPH, C3, VASH1, DAPP1, PDGFA, USP25, ANKRD13D, SRGAP1, FMOD, KLK10, FLYWCH2, TNFSF15, SLC35A4, CLDN1, PARP12, DLG3, GRN, CHERP, MDM4, CMTR2, MT1E, NUP214, MMP11, UBE2L6, BAZ2A, ADGRD1, SLC38A5, IL21R, SERTAD4, TGFB1, HOXA10, SUSD6, MX2, PACS1, MR1, TSHZ3, PRDX1, SGTA, CRNN, KCNT1, SLIRP, ACVRL1, FAM131B, FANCA, DAB2IP, TOB1, RGS11, HACD2, ETV1, TUBB6, DHCR7, BLNK, KIAA0040, CBR3, NRTN, PCDH10, PIGK, TPP1, FNDC4, GPR162, SLC16A3, SLC12A7, ITGA11, PMAIP1, ANGPT1, SGMS2, SHF, TMPRSS15, GPATCH8, RIPK2, E2F8, WNT2B, TSFM, GUCA1A, TM6SF1, CEMIP, TNFAIP3, PLD2, PLEKHA4, XAF1, METTL22, ZCCHC24, CHEK2, EREG, TFAP4, PLPP7, FILIP1, MSTO1, AK5, PIK3AP1, SLC39A14, TAGAP, LGALSL, MAGEH1, FBLN5, CCL8, FRMD1, ITPKB, ELOVL4, USP12, CCNK, CRIP3, ADORA2A, KRT18, NCOA6, CLEC4F, GBP4, MST1R, PCBP2, SCLY, SMAD7, CACNA1D, ACSL5, TLR5, MICAL2, RBMS3, PCDHAC2, BMP3, CDT1, SAT1, IQUB, MPST, C1S, PELI1, CHI3L1, P4HA3, AKNA, MED11, TENT2, GAMT, NPHS1, ACTG2, MSRB1, SCNN1D, PSME2, ROGDI, IFI30, DAZAP2, VWF, IFIT2, IL6, CCRL2, HHAT, IL34, PCBP4, RAB39B, TCOF1, SQOR, KIF21A, ELOVL6, EPB41, HIPK2, NFATC2IP, PPP1R3C, SNX10, KIF21B, GCA, FKBP15, OLFML2B, MAP3K6, WASF2, NPY1R, MAST3, CREBBP, AKTIP, PPP1R9A, AR, SRMS, MASTL, PPIP5K1, RNF112, TNIK, FOXJ2, FAM111B, GTPBP1, CGAS, PTPMT1, FGL1, SDC4, SF3A2, TIFA, STEAP2, FAM110C, RGS7BP, CHRD, DNPEP, PLCB4, ALDH1L2, DLG2, KRT19, PCCB, FBXL22, BCAS4, ENOX1, N4BP1, TMEM268, SDC2, MID1IP1, RNASEL, PYGB, TRMT13, ORMDL3, SLC29A2, FBXO7, CSF2, ASPN, TTC39A, LRP1, RTN4R, CD200, TLR3, IFIT1, LACTB, EIF2AK2, FBN2, TGM2, KLHL38, SYN1, CXCR4, ARL6IP1, SHKBP1, AXL, LMBRD2, R3HDM1, GLUL, PRR12, XRN2, CHST9, SELENOT, RAD54L, CLASP1, C1R, MAK, PKIB, CBLL1, RAB3IL1, TRAK2, SVOP, PSD, ZC3H7B, APC2, MTSS2, CD274, CA12, AP1S3, PRPSAP1, FAM193A, CHST1, SLC7A9, DHFR, PLXNC1, CPEB2, SMIM3, GXYLT1, EHMT2, UBA7, VSNL1, PLIN2, DESI1, NOL3, ZMYND15, KDELR3, PDZD4, POLH, ARMC2, GMEB1, NECTIN2, GDF6, TES, EEF1A2, RAB37, NDNF, CPM, SEC23IP, RND1, CDK18, PRELP, SMPDL3A, ULK1, PIM3, TXNRD3, IL1B, DNM1, RICTOR, IFNAR2, KLHL13, ETV6, TRIM5, CXCL16, SALL1, ABCA3, TTC4, PRKD2, PTX3, PRRC2A, GNAT1, IFI6, RETN, CD40, CYP51A1, SMOX, NRG1, IP6K1, PGAP2, TCIRG1, TNFSF13B, CHRNA3, SDK2, RASSF4, TMEM230, GLA, TARS3, CNTN2, SERPINB2, SPRED2, ZUP1, CARS2, FAS, PTGS2, STN1, ARID1A, EPHX2, CD36, HABP4, POFUT3, JADE2, TCF15, HERC5, FBXO16, ST8SIA1, CADPS2, IFI44L, MBOAT2, AGMAT, IDH2, EMP1, TRAM1L1, PROSER1, IGFBP3, CXCL10, ITPRIP, DCAF12, ARSD, GTF2B, ADSS1, VPS52, GPR75, FGF10, PARVB, BMP4, IPMK, ERAP1, SELENON, RAB4A, GARIN1A, RNF185, NHERF2, NFAT5, CCL26, MED15, GSDMB, QRICH2, KCTD12, SF3A1, RIPOR1, CFLAR, SEMA6D, DNAJA4, LGALS3BP, SEC16B, CPAMD8, SMC6, CX3CL1, NKAIN1, RINL, RNF135, MT3, PTPRE, GPR153, LSS, SARDH, ASGR1, ADM, ZFHX3, CREB3L1, PIAS3, ORC1, BAG4, ANXA1, NYAP1, ENC1, SMIM11, GRINA, NOVA1, MIMS2, ENG, TBX3, SETDB1, STK17A, CARD6, DPP4, IRF9, PDE4B, RNF215, PLEKHM3, SMG7, GEN1, DACT1, MIER1, NCAM1, PALMD, CD276, AMOT, HENMT1, KLF13, CHST15, PDK1, PLXNA2, SKAP2, WARS1, PYCR1, LRRC73, LTA4H, NDUFAF5, NAV1, IGF1, SV2B, CXCL5, APEX2, ITGAM, PDGFD, PPP2R2C, CA4, KLF9, SPPL2A, ARF3, PAQR5, IRAK3, CDCP1, SFXN3, NOTCH3, CCL3, SCUBE3, FYB1, TANC2, FAM222B, AHI1, MRPL44, PLCD1, RENBP, PXK, HK3, CD53, ZFP36L1, ESYT2, YWHAH, RIMS3, CTNND1, HEG1, DEPDC1B, GDAP2, INSYN1, LAP3, ARSL, GJC1, HAND1, MBOAT1, TRIM8, FOXS1, SLK, FITM2, RUNDC3B, CXCL3, RIPK3, GLT8D2, IFITM1, CNNM3, P3H2, PDE1A, MAOA, GPHN, C1QTNF1, TANC1, PSMB9, CPE, CNN1, OSMR, MOV10, NBEA, BACE2, SH2D5, HES4, FAM171A2, APOBEC3H, NLGN2, GPRC5A, KMT5A, TRIM14, AARSD1, CMYA5, SDHAF2, NFIA, TRIM34, NPEPPS, AMIGO2, CD58, SERGEF, KIAA1217, CHCHD10, GPX4, ANPEP, ABCD4, TAF4B, GLT1D1, TENT5A, MARCKS, GGH, ACP2, DRC10, STXBP5, EYA3, PNMA8A, LRRC20, NCAM2, ZNF423, NT5DC2, IARS2, RNASE13, HOMEZ, GPR83, SELP, NAMPT, INHBB, KRT222, HMGA1, PLXNB3, GXYLT2, TP53INP1, NTN1, LGALS8, SERTAD2, TIPE3, SLC2A4RG, ANKRD33B, ASAP1, AGTR1, IFI35, TM7SF2, NOTCH2, GPRIN3, AQP11, IL18BP, RUNDC3A, NOSTRIN, MEF2D, SLC27A4, SP140L, ADARB1, ABCA1, RBCK1, TBC1D25, XKR8, GPR65, IFI27L2, RFX5, CXCL12, RBBP6, CXCL9, VASH2, RAB18, CEACAM1, HPRT1, NFKB2, CRYBG1, CMTM8, CTC1, CAMK4, BRD4, THEM6, FOXO3, IKBKE, ABCA10, ARHGAP4, GBP2, UNC93B1, SIRPA, SLC1A5, SLC9A1, TIMD4, HPGD, DENND2A, STK4, CHPT1, ZBP1, MT-ND4L, CASP4, PSMB10, OGN, UPB1, POLE, NAXE, FLRT3, ECM1, CIC, PRKAG2, MYLK3, NES, SERPING1, UGGT2, MSMO1, PHF11, PM20D2, MFN2, TBC1D10B, NT5M, TMEM131, IFIH1, RGS16, SLC26A7, USP20, LTBP1, EP400, ARID5A, GLIPR1, PPP2R2A, CDKL4, BLOC1S5, SLC25A19, SNAP91, MAT2B, GTF3C2, MSR1, SLC16A6, PSMA2, NXPH3, HTR1D, CORO1A, ZDHHC1, MAPK1IP1L, ANGPTL4, RASL11A, C1QB, LAMB1, GSTM3, CD248, FAM13A, GINS3, TCAIM, RHOBTB1, SLCO2B1, COPZ2, TRIM21, FBP2, CNP, EFHD1, ADAMTSL4, ARHGEF16, TDRD7, SLC25A13, PSMF1, MKI67, SLC48A1, PARP14, CASP7, GPR160, BMPER, HSPB2, BCORL1, CCL11, BCL2A1, CMTR1, GJB2, MAP3K8, SERINC2, ARRDC2, VMAC, POLR2A, PHC1, SCRN1, ABHD1, TGFB2, POLD3, C2, ZNF385D, SH3BGR, CCDC6, IL4I1, TRAPPC10, CXADR, IL7R, MED13L, R3HDM2, SPESP1, ZBTB21, TYRO3, SLC8A1, PLCD4, HGH1, ELMO2, FCHSD2, TUT7, DHCR24, SLC25A1, MT-ATP6, CHRNA5, SP1, GLI3, LITAF, PLA2G7, CGNL1, KAT2A, CD44, FABP5, FAR2, STAT1, MT-ND4, HOGA1, C1QTNF9, CBLN3, IFI27, AREL1, RHOG, ADGRA3, ANO5, WNT9A, TUBB3, HNF4G, PHACTR4, PTGIS, GTF3C1, MOB3B, NDUFS7, MRAS, KIAA1671, NUGGC, ADHFE1, ENOX2, RTP4, CEP131, ZNF462, WDCP, SNPH, P2RX5, WBP11, LGALS3, LMAN1, STK32C, RHBDF2, NETO2, ATG4A, TXNRD1, TACSTD2, MITD1, ABCD1, FGF1, IL15, PRICKLE3, NEXMIF, FIBIN, CFAP52, USF3, DNPH1, SZT2, LAYN, UBD, HES1, PTER, NAIP, FOXO4, NFKBIZ, INKA1, HOPX, CROT, E2F3, RAPGEF1, SP110, SELENOK, FLI1, USP18, MT2A, PANX1, ESPL1, ABTB2, SCO1, SLC35C1, NIPAL4, CCDC138, TSC22D1, RARB, KRT10, SFMBT2, FAM53C, COTL1, RAB8A, FABP3, RHBG, GALM, B3GNT3, B3GLCT, ACTN3, S100A11, OLFML1, ABO, RANBP2, PCDHA13, HERC6, UBN1, SHISA2, PGM2L1, HSPA4L, KCTD19, DAXX, MERTK, STK38L, BCL2L11, SEMA3E, EHD4, TNFSF4, GPC4, CPT1B, SNX33, WDR35, NECTIN1, DCLK3, ZNF592, TMEM107, RAD51B, FNBP1, CHN2, RNF125, CRYL1, SYTL3, PDXK, CNOT4, MAGEF1, FUZ, DUSP10, ACOX2, TRIM4, GPM6A, KATNIP, TXNIP, ATP6V1G2, SLAMF7, TM6SF2, MAPK13, LSR, SLC25A23, PREX2, ZCCHC14, DIPK1A, CDADC1, ALOX12, PYCARD, TLE4, TRIM25, AGO2, RSAD2, ABHD2, ARHGAP26, NDST2, PGF, RAB15, TICRR, TIMP3, ZC3H12C, MDFI, TRIM6, RAPGEF4, FUNDC1, CASP8, FAM149A, ZNF710, TLR2, ZMAT4, TP53I11, BID, CDA, TRIM2, ALG3, SRXN1, PTGIR, PDE12, MT-ND2, HS3ST1, GALNT3, ISG15, TLR10, TP53, OPRD1, WNT10B, ST6GALNAC2, YPEL2, GNPAT, SQLE, KLF4, CYB5R2, CSRNP1, NYNRIN, PIK3CD, XKR5, CLEC11A, PDGFRL, KALRN, BRSK1, TMEM50A, ZNF365, GALNT1, ELMOD1, RASSF5, ADAMTS8, RGS4, CAPN6, SLC23A1, CABP1, PRRC2C, CHP1, PSME1, STXBP6, NUDT14, SVIL, CDK12, TGM1, GALE, PODXL, MAST1, PRKD1, CCDC82, CD47, CA2, CHEK1, CGREF1, EGLN3, PPP2R3C, CSF1, SYNPO, ZC3H12A, SH3BP1, NEK1, IRF2, SLPI, LRRC8D, DTX3L, ERO1B, ANGPTL2, EFCAB14, EDN1, SIX1, GPRIN2, RNF26, BCL2L14, CLIP3, FDPS, NCOA2, ATAD1, MAPRE2, CDC25C, KIF5A, LRP10, MRPS15, RIPK1, RASGEF1B, PSMB8, HCFC1, CSNK2B, TIAL1, TMEM163, PRR7, TUBB2A, OTUD4, FBXO33, SEMA3A, SH3YL1, NIPA2, DNAJC10, QRFPR, AIDA, HIVEP2, EHD3, COL1A1, TDRP, IL13RA2, IRF1, ZMIZ1, AP1G2, IL12A, CD81, PCGF2, VPS33A, MLNR, DMPK, PI4K2A, RADIL, FPGT, DMXL2, KDR, PLAU, IKZF4, SASS6, DDX25, PARVA, TMEM117, RPGR, AGMO, PKN3, FAM43A, COL8A1, STAT2, PXN, OCLN, RNF114, NCOA1, YLPM1, TMEM126A, DNAJC1, KIDINS220, CXCL11, VDR, GABARAPL1, SOX4, ARF5, SPOCK2, WNT4, TLR6, ZFP36, ID2, RHPN2, FZD2, SF3B4, CIDEA, ZNF598, ELFN1, PID1, NCSTN, FTH1, TAF3, VPS13C, DUSP11, ZER1, SLC8A2, NAP1L5, IL12RB1, NFKBIA, OSTN, MAGEE2, BRINP1, PRDM1, MAN2A1, SYNJ2, MDK, NEFH, ELK4, ARHGEF4, MYOCD, MSRB3, BDKRB2, TRANK1, TMEM135, WDR17, GOLGA7, IQSEC2, CSGALNACT1, ZEB2, PLEKHA7, PRDM16, DECR2, AHR, PLSCR2, PKIG, CKB, SESN2, INO80D, DES, TFAP2A, SLC41A1, BTC, RNASE6, CDC6, SYT15, SAA2, RASGRP3, CSDE1, EPAS1, CTSS, ZDHHC9, RWDD4, GLB1L, NFATC1, CCL4, ATP2B4, MAP4, VPS37C, SCAF4, DNAJA1, KCNE4, XIRP1, DNMT1, VPS39, PLS3, FAM107B, DPT, GADD45A, PDE7B, CHAMP1, MZB1, ADAMTS18, CDKN2B, SORD, MT-CO2, TCF7L2, GSTP1, INSIG1, FGFR2, NUAK2, TMEM100, ZNF385A, SLC39A8, PHLDA1, CXCL2, COL11A1, CCSAP, SLC38A6, HTRA3, GPX1, RBMX2, IDI1, ITGAE, TAP2, PAPLN, GDPD5, TACR2, PRDM10, NACC2, TMTC1, CACNA1A, PPP1R14A, FUT1, MCHR1, ATF3, DENND3, ACKR4, PDGFRB, DCP2, ENHO, BCL9L, HCK, TMEM196, MAD2L2, SMAGP, TBC1D9, CD83, APRT, NT5E, TOB2, SF3B2, PROB1, TRAF1, KLF2, CIBAR1, MYO10, SOD2, LMO1, SMG1, ALDH1A1, SLC46A2, ESPNL, NR4A3, NLRC5, RNF31, SELENOP, TREX1, NSDHL, RHOJ, CXCL8, DSG2, ALPK1, HMOX1, TP53INP2, CFAP43, MYO5C, LRRC1, TSPAN13, GPR176, TOR1AIP2, PAIP2B, IDO1, CALN1, TFPI, CPOX, SORBS3, TRERF1, SLC9A7, NAGLU, RFWD3, ABHD16A, PIN4, MOB3C, CCN6, AKAP5, GFPT2, AZI2, CALCRL, ACSS3, ST6GALNAC5, PDLIM3, ZNF385B, TET2, JUP, SERPINE2, LY6E, AGAP2, RAB8B, LRCH1, ADAMTS15, EYA1, THEM4, TENT4A, ADGRF5, ATP6V1B1, PRDM2, JADE1, LRCH2, NFATC4, GANC, MORC3, LGI4, E2F2, PCDH7, PRRG2, PLEKHF2, ADAR, EML1, SNX19, EPHA3, TMEM106A, GPD1L, TRIM26, ANTXR1, FOXF1, PABIR2, BEGAIN, KIF1A, CNKSR3, SMARCD3, TNS3, WFDC1, TCEA2, CNN2, KIFC2, GPR85, CTDNEP1, NAALADL2, RECK, PLCE1, FSD1, PGM5, UBE2QL1, C5AR2, RNF19B, NFKBIE, IFIT5, UNC5B, SCN9A, MRAP2, DHX58, PMVK, CSRNP2, TNIP3, C17orf58, PRKG1, ETV2, PTPN13, XPNPEP2, OAS2, PATL1, LCA5, VAMP1, TRAF3IP2, ARRDC4, DDX19B, HIPK3, IL18RAP, ANXA8L1, GSDMD, CUL4B, HR, ZFP36L2, TRIL, DNAJC12, WBP1L, PJA1, ZNFX1, TNIP1, DRAM1, UBXN2A, TAPBP, NR3C1, ATL3, CAVIN4, SYT1, ATOH8, FRY, APOD, AFF1, ZFHX4, CLCC1, SRRM1, GBF1, ATP8B4, CFI, ROBO1, CYP39A1, SULT4A1, FHL1, CD247, SRPK3, SSBP2, MLKL, KYNU, SERTAD1, CACNA1S, TK1, F2RL2, ANO10, PLP2, ARHGAP31, NOG, FAM76A, GUCY1A1, ACOT8, INPP5A, ARL4D, PARM1, NFYA, QTRT2, TCF23, MBTPS1, ATAD5, BEX2, COLEC12, JAKMIP2, HMGCS1, MMP3, LMCD1, EDRF1, CCDC158, DCK, ENTPD1, PIK3R5, ADAMTS3, LRIF1, CYP7B1, ZC3H12D, TRPC4, RHBDL1, GSAP, ASL, IRF7, ENO2, EGFL7, EMB, DPY19L3, PML, SNRNP25, RAPGEF2, SLC2A6, HSPA5, PHKB, PDZD2, STAT5A, DNAI1, PARD6G, ZNF821, FOLR2, AQP5, NCF2, EFNA1, GNAL, KHDRBS3, STARD5, UVRAG, PARP9, MISP3, DSC3, TTLL1, NCKAP5, MOGAT1, ALKAL2, COQ10A, FAP, B3GALT2, VPS37A, NFKBIB, CMIP, CCND3, CCDC184, OSBPL3, RAVER1, HAS2, AMPD2, GALNT9, PLAG1, NCAPD2, SNAP25, RASSF1, BMP6, G6PC3, TIGAR, RNPEP, BIRC3, XDH, SULT1B1, ANKRD35, NUB1, TXNL4B, TMEM140, ARMCX4, KLHDC8B, TMTC2, CSDC2, SYNC, ISG20, LMO7, SPAG1, RAB9A, CGN, BCL2L12, BAG3, GLCCI1, HOXA11, IFITM3, PDE4A, TMT1A, MAFF, TNFSF10, SGTB, SELENOO, AVIL, AKR7A2, MEI4, ERG28, CCL20, SAT2, RAI14, TMEM150A, GRAMD1C, RPL3L, TMOD2, KMT2A, APBB1IP, CCL5, BDH1, RIGI, SIDT2, GALNT15, CLSTN3, CHMP5, RPRD2, TICAM2, PHF10, PARD6B, SLAMF8, HMGCR, MTURN, MTMR4, RELA, CA5B, ARHGAP20, HEXD, BATF2, EGFR, NHSL1, ARHGAP17, PRAG1, TCAF2, USP1, BRCA2, SIGLEC1, TMX3, DESI2, MAML2, STAT6, SEC24B, CDKN2AIP, AKAP7, AGRN, CALCOCO2, MRNIP, PPARGC1A, CPSF7, TNFAIP8, CDKN1C, SYDE2, CSPG4, ARL6IP5, ATN1, CCDC62, PDSS2, YTHDC2, SLC25A4, AHCYL2, BPNT1, SPTLC2, SCD5, PLSCR4, CCSER1, MMD, SLC37A1, PDE1B, HIVEP1, CNTN1, SYNE2, RBMS2, ATP5IF1, PLS1, NANS, EPSTI1, PGS1, GNAZ, MEST, ERAP2, MCM3, SLC4A3, SLC25A28, TBC1D13, RAB6B, SLC6A6, SRD5A1, TSPAN32, RMI2, IFI44, RASD2, MMP19, IRF8, HSH2D, PGR, PLA2G4A, TSKU, INO80B, FDFT1, GRIN3B, C6orf132, SLFN11, MT-ATP8, KIF26A, LMO2, SLC2A1, EEF1AKMT3, GMIP, HLF, ABCC2, F13A1, SRRM2, ACSL6, HECW2, UQCC5, RAB19, IGSF3, IL1A, PLEKHO2, NFIC, BARX1, MRPL23, FADS6, HTR2B, RNF170, NMI, EP300, TGIF1, TAP1, PRODH, CYP27B1, GCGR, MX1, UBE2V1, C1QTNF2, ABCA5, MMS19, FOSL1, PDCD1LG2, CD38, INHBE, S100A8, MTHFR, FAM216A, DRAM2, ERAL1, SH2D3C, BCO1, TPPP3, VWA5A, TMSB4X, CA8, PABPC1, RASAL2, TMEM8B, B4GALT1, HYI, NHS, USP37, NIM1K, ATL1, CASP3, ARVCF, TUBA1A, ICAM1, DTL, ACVR2B, MT-CYB, USP54, ZC3H11A, SLC15A3, SERPINB1, ACADVL, ATXN3, PLPPR3, SSBP4, DCP1A, TOR3A, CDK6, SH3BP5, TLR4, ZNRF2, MOCOS, LRP1B, CFB, ANAPC1, AGPAT5, MCCC2, GNAT2, DNAJB5, GBP6, HPCAL1, SHISA5, TMEM51, STRADA, TUBA8, ADCY2, ZFYVE26, CTNNAL1, PEAR1, BOC, NSA2, PRICKLE2, GALNT10, CAMK1D, TPGS2, C1RL, SLC25A30, APOL3, RAB26, ADA, HORMAD1, THSD4, MED17, PSME3IP1, TM4SF1, MS4A8, ECE1, MTFP1, PIAS1, B2M, IL1RN, GABRE, IL18R1, PARP10, MCM5, SH3RF2, PNPLA4, CRYM, IFT80, RBM43, MVD, IFIT3, LGALS9, UBR4, FLVCR2, FGF12, FAM241B, ATP2C2, EARS2, MUC1, AOC3, PDPN, DLGAP4, ZBTB7A, CARNMT1, PRXL2B, ENPP1, CEP162, MRC1, CPNE3, MARCKSL1, VCAM1, CMPK2, WBP2, SCARB2, ZFC3H1, IRF3, VWA1, COX7A1, CCNB1IP1, IRX3, MFSD12, LAMA2, CCBE1, EIF2AK1, PNPT1, FAM162A, FGFR1, HMGB3, RTKN2, ARF4, SUOX, WIPF1, CNGB1, IL7, ACTA2, SOS1, FEZ1, ELAPOR2, PTGES, RNF214
Column: pdi_paper_supplementary_tables_ioaf263.xlsx-Table_S16-Unnamed_1

Paper: PMC13079457
